Source: Rummagene, which extracts columns of genes from supplementary tables. Genes are given as human symbols even where the study used another organism, and not in the table's order.

Genes (17): B2M CALR HLA-DMA HLA-DMB HLA-DOA HLA-DOB HLA-DPA1 HLA-DPB1 HLA-DQA1 HLA-DQB1 HLA-DQB2 HLA-DRA HLA-DRB1 HLA-DRB5 PDIA3 TAPBP TAPBPL
Column: KONI_A_2370928_SM0578.docx-0-SYMBOL

Paper: PMC11212565
